Paper: PMC8774128
Gene lists read by software from the paper's tables and supplementary files (Rummagene). Names were converted to human gene symbols, whatever the organism studied; row order is not kept.

Column: cancers-14-00338.nxml--Protein_Name
Caption: 41 unique proteins (50%; 41/82) to be significantly associated with OS (Figure S2B and **Table 2**)  Proteins significantly related to OS (p < 0.05) in a univariate Cox analysisNEK6CD21P85APAX5PDCD1PDCD2PGK1PAG1PIM2PTENPPIAPTPN1PD1L2RAG2S100A6FOXP1G3P/GAPDHIL4IL6IP3KB/ITPKBIRF4JAK2LIMD1LY75/DEC-205MYBA/MYBL1MYD883BP5/SH3BP5B2MGBCL2BGLR/GUSBBLNKCCL17/TARCCCL3CCR7CD27CD81CEBPACSF2/GMCSFCTGF/IGFBP-8ENTP1/CD39ETV6/TEL1
Genes (27): BCL2, BLNK, CCL3, CCR7, CD27, CD81, CEBPA, CR2, FOXP1, IL4, IL6, IRF4, JAK2, LIMD1, MYD88, NEK6, PAG1, PAX5, PDCD1, PDCD2, PGK1, PIM2, PPIA, PTEN, PTPN1, RAG2, S100A6
